Paper: PMC12236047
Source: Rummagene, which extracts columns of genes from supplementary tables. Genes are given as human symbols even where the study used another organism, and not in the table's order.

Column: 13058_2025_2080_MOESM1_ESM.xlsx-Lists_vs_Lists-Third_Party_Master_List
Genes (245): CACNA1H, PDCD6IP, ARID1B, ACTL9, APLNR, MROH2B, CALU, CLTCL1, KIR3DL3, GNAS, DCAF16, TP53, EZH2, NEXMIF, BIRC6, IFNGR1, ATM, STARD9, SLC25A37, RAD51D, MGAM2, FGFR1, PLEC, TET1, FLT3, PMS1, CEP295, TMEM132C, MYO7A, CFAP47, ZNF641, IKZF1, PKP2, SLC24A1, LRBA, DMD, GPR150, PAX5, HNF1B, INO80, SORBS1, ZFHX3, MAGEC3, ANO6, ZFYVE26, CDKN2A, NAV2, FOXA1, SF3B1, MUC4, NF1, MCL1, SLC3A1, PLBD1, GOLGB1, KRT1, LRTM3, ERBB3, NIBAN1, JAK3, MAP1A, HEG1, XYLT2, ATP1A1, CDKN2C, PIEZO2, PKD1L3, ITPR3, ECPAS, KDM5C, STK11, NACA, WT1, CKS1B, AADACL3, AR, ADAMTSL5, RAB1B, CBFB, EXD3, IGF1R, LOXHD1, PRKN, IGF1, TNS1, HIVEP1, SPATA31E1, SHANK3, KDM5A, LHX3, BRCA1, CEP128, JAK1, ARID1A, CD276, COL6A1, HMCN2, BCOR, WDFY4, SF3A1, MAML2, PTCH1, BCL11B, SH2B2, DMGDH, IGFALS, SMARCA4, FGFR3, MRTFA, ZFP36L1, DRC11L, CNOT12, PCM1, COL4A3, PDZD8, CDH1, ADRB3, ZSWIM6, MYC, TSC2, ERBB2, PIK3R1, ACACB, CFAP46, KIF24, PPM1D, RELN, ESR1, ADGRV1, DNAH12, CELF2, MYH11, NPFFR1, MUC3A, CBX7, FMN1, ABCA13, ABI3, PRAG1, MET, TENM2, EPRS1, NF2, C6orf118, SMAD4, GGT7, EML5, GATA2, OR52L1, FANCM, CCDC88C, CCND2, GATA3, ZNF469, EGFR, DCHS1, FAT1, PCSK1, KMT2A, APC, MAP3K1, SVEP1, PCDHA9, MUC5AC, SNAP25, PDGFRA, TYK2, PTEN, CIC, CCND1, KRAS, SOX2, ELF3, GRIN3B, NTRK3, PTPRB, FBXW11, MUC22, DNASE2B, CTBP2, ANGPTL6, TP63, ABCA2, MAP2K4, GATA1, ATRX, FANCE, AP2B1, MUCL3, CHD7, AKT1, CHDH, TTLL10, DNHD1, LHFPL6, KMT2C, ZNF646, PRRT4, FGFR4, SH3TC1, RUNX1, FOCAD, PTPN13, TEX44, NAA25, PIEZO1, UCHL5, GLI3, CDH23, ATR, NOTCH2, CACNA1I, NCOR1, CDKN1B, REV1, FSIP2, NBN, XPO1, CEACAM20, TBX3, SETX, CXCL8, PTPRT, ERRFI1, PCDHB10, IRS2, LLGL2, WWC1, AMER1, RREB1, AKT3, CRYBG2, BRCA2, ARID2, PCDH15, FLG2, C10orf71, PIK3CA, NOTCH1, PRUNE2, AFF3, SPEN, TBC1D4, FGFR2, HDAC6

Column: 13058_2025_2080_MOESM1_ESM.xlsx-Lists_vs_Lists-Lin_et_al
Genes (16): PIK3R1, ZFP36L1, CDKN1B, NF1, ERBB2, SF3B1, AR, SNAP25, PIK3CA, MAP3K1, KMT2C, CBFB, GATA3, TP53, FLT3, NOTCH1

Column: 13058_2025_2080_MOESM1_ESM.xlsx-Lists_vs_Lists-Nagasawa_et_al
Genes (8): GATA3, PIK3CA, SF3B1, DCHS1, COL6A1, TP53, INO80, CHD7

Column: 13058_2025_2080_MOESM1_ESM.xlsx-Lists_vs_Lists-Kim_et_al
Genes (27): BRCA2, PMS1, PIK3R1, PTEN, CLTCL1, FGFR2, NTRK3, GATA3, ATM, CBFB, PDGFRA, AKT1, MRTFA, BCOR, LHFPL6, NOTCH1, SMARCA4, NACA, KMT2C, TP53, PIK3CA, FANCE, PCM1, ATP1A1, MAML2, GNAS, MYH11

Column: 13058_2025_2080_MOESM1_ESM.xlsx-Lists_vs_Lists-Nachmanson_et_al
Genes (19): TP53, CDH1, MET, SF3B1, PIK3CA, AKT3, PCM1, GATA3, SPEN, FOXA1, CIC, AKT1, ATM, MYC, KMT2C, PPM1D, ERBB2, ERBB3, BRCA1

Column: 13058_2025_2080_MOESM1_ESM.xlsx-Lists_vs_Lists-Pareja_et_al
Genes (41): ERBB2, NCOR1, FGFR4, TET1, PIK3CA, MAP3K1, KDM5A, IGF1, TP53, KMT2A, PTEN, CBFB, SPEN, ARID1B, KDM5C, ERBB3, EZH2, GNAS, TP63, SOX2, ATRX, IFNGR1, JAK3, XPO1, TBX3, PRKN, ARID2, NOTCH1, ERRFI1, APC, AKT1, IGF1R, CDKN2C, GATA3, IRS2, BRCA1, CDKN2A, ZFHX3, GATA2, CIC, ATR

Column: 13058_2025_2080_MOESM1_ESM.xlsx-Lists_vs_Lists-Abba_et_al
Genes (10): CDH1, NF1, ARID1A, MAP2K4, KMT2C, TP53, TBX3, PIK3CA, ATM, GATA3

Column: 13058_2025_2080_MOESM1_ESM.xlsx-Lists_vs_Lists-Kader_et_al
Genes (7): ERBB2, AKT1, PIK3CA, PIK3R1, TP53, GATA3, TBX3

Column: 13058_2025_2080_MOESM1_ESM.xlsx-Lists_vs_Lists-Kaplan_et_al
Genes (24): GATA1, WT1, JAK1, AMER1, CKS1B, PIK3CA, TP53, KMT2C, PTPRT, APLNR, HNF1B, MAP3K1, ERBB2, PAX5, GATA3, FAT1, MCL1, KDM5C, PTEN, FOXA1, IKZF1, ELF3, BCL11B, SF3B1

Column: 13058_2025_2080_MOESM1_ESM.xlsx-Lists_vs_Lists-Trinh_et_al
Genes (41): CHDH, HCN1, LLGL2, CD276, ADAMTSL5, SLC25A37, CDH1, ADRB3, USP11, SHB, PCDHA9, RAD50, HADHB, CBX7, GUSB, TEX44, ESRRG, SRD5A3, ITPR3, ROBO4, CELF2, FGD1, ABI3, HEATR6, AP2B1, OR8A1, RAB1B, DOCK7, TP53, PIK3CA, UCHL5, IGFALS, GGT7, LHX3, PDE1C, SF3A1, DCAF16, PHRF1, PKP2, CRYBG2, ANGPTL6

Column: 13058_2025_2080_MOESM1_ESM.xlsx-Lists_vs_Lists-Pang_et_al
Genes (30): TSC2, TP53, RAD51D, ESR1, RUNX1, SF3B1, CBFB, NBN, FOXA1, TBX3, GATA3, PIK3R1, CCND1, BRCA1, CCND2, AKT3, PIK3CA, FGFR4, ATM, CDKN2A, STK11, ERBB2, PTCH1, FGFR1, KRAS, CDH1, ARID1A, NF2, FGFR3, MAP2K4

Column: 13058_2025_2080_MOESM1_ESM.xlsx-Lists_vs_Lists-Lips_et_al
Genes (22): KMT2C, CDH23, XPO1, PIK3CA, AKT1, FOXA1, EGFR, PLEC, ERBB2, ABCA13, MEF2A, TP53, TENM2, TMEM132C, FBXW11, SMAD4, DMGDH, NOTCH2, FLG2, SLC24A1, ATM, CXCL8

Column: 13058_2025_2080_MOESM1_ESM.xlsx-Lists_vs_Lists-Rizvi_et_al
Genes (106): DNHD1, PCSK1, ABCA2, MUC3A, PRUNE2, EPRS1, PIEZO1, LOXHD1, STARD9, PTPN13, DRC11L, GOLGB1, CEACAM20, DNAH12, CFAP47, SH2B2, MUC5AC, SLC3A1, C6orf118, FMN1, KIR3DL3, EXD3, CNOT12, NPFFR1, PCDH15, SVEP1, GPR150, TP53, REV1, TMEM132C, HDAC6, CFAP46, FSIP2, CEP128, ACTL9, COL4A3, PKD1L3, MYO7A, BIRC6, PIK3CA, LRBA, EML5, ZNF469, NAA25, DMD, MROH2B, WDFY4, TYK2, SETX, CEP295, SORBS1, PIEZO2, ANO6, PTPRB, MUC22, XYLT2, NAV2, HEG1, FANCM, ACACB, ZFYVE26, PRRT4, OR52L1, RREB1, AADACL3, MUC4, TBC1D4, ZNF641, PLBD1, CCDC88C, SH3TC1, PCDHB10, GRIN3B, ZNF646, CTBP2, SPATA31E1, TNS1, MUCL3, LRTM3, DNASE2B, ADGRV1, MAP1A, KIF24, SHANK3, PDCD6IP, MAGEC3, CACNA1I, CACNA1H, PDZD8, MGAM2, KRT1, PRAG1, WWC1, ZSWIM6, CALU, TTLL10, HIVEP1, C10orf71, NEXMIF, AFF3, NIBAN1, FOCAD, ECPAS, RELN, GLI3, HMCN2
